Paper: PMC5610000
Gene lists read by software from the paper's tables and supplementary files (Rummagene). Names were converted to human gene symbols, whatever the organism studied; row order is not kept.

Column: oncotarget-08-64263.nxml--Gene
Caption: To investigate whether the methylation level of master transcription factors (TBX2**1**)  Primer sequence of target genes for amplifying bisulfite-treated DNATBX21RORγtGATA3FOXP3IFN-γIL-4IL-17ATGF-β
Genes (5): GATA3, TBX21, IL17A, IL4, FOXP3
